Gene lists read by software from the paper's tables and supplementary files (Rummagene). Names were converted to human gene symbols, whatever the organism studied; row order is not kept.

Genes (34): ZNF75A ZFP1 IKZF1 ZNF100 ENO1 ZNF266 ZFP90 KLF5 NFKBIE CDCA7L ZNF544 ZNF875 ZBTB35 QTGAL ZNF202 ZBTB38 SENP7 ZNF879 ZBTB6 ZFP28 BEND3 ACVR1B ERICH1 NFKB1 NLRC5 ZNF333 BCL6 ZNF718 ZNF425 ZNF43 ZNF248 ZNF320 SLC71A2 CDCA7
Column: 13059_2020_2114_MOESM10_ESM.csv--Ensembl_ID; 13059_2020_2114_MOESM10_ESM.csv--HGNC_ID
Caption: target CpGs (Fig. 2a). For 30 out of 37 genes that were associated with **10**  Additional file 10: Table S10. Genes that associate with at least 10 target CpGs and the number of positive and negative associations for each gene (significance level from binomial test)

Genes (200): CTNS DDX6 KCNE1 HMGCR AHCY NLRP3 ANAPC1 ABHD12 PPP2R1A NLRP1 ATL3 ANKRD11 TFRC PPP2R1B MCEE NCAPD3 RPSA SPN NEDD4 LRMDA MAL CYB5A UNC93B1 SLC25A24 SPATA7 SACK1H ACVR1B PRMT7 TPI1 FAAH MAP3K8 POMGNT2 PICALM SPEF2 PLCB2 NT5C3A KCNQ5 ESPN LDLRAP1 PCNT WDR35 CFH NAPB CTDP1 NCF4 ASNS ATP7B CA2 CARD9 CPM CACNA1A DNAJC5 FERMT3 F12 ACVRL1 CDKN1B CDCA7 BACH2 TONSL RPS10 B4GAT1 LRIG2 INPP5E STK11 RPS12 TBP ELAC2 SLC9A9 AGRN ETFDH VPS11 UBAP1 RIPK1 PKD1 SUMF1 MRPS34 GFI1B DRC4 FLVCR2 EIF2AK4 VPS13C MC1R ATL1 IFT54 TAPT1 PDE6D NCAPG2 DNMT3A KIF11 MRM2 NAGS LAMB2 PIGG CTU2 EEF2 ANXA11 HPS3 BID TMPRSS6 B4GALT1 PLEKHM1 CLN8 ENO1 NANS PIGC SERPINF2 USP45 GLB1 PDE6G ELMO2 BCL6 MCM3AP PPIP5K2 GCNT2 VAPB GFM1 RFWD3 BCR DRAM2 CD55 ANKLE2 TP53 CHCHD2 CHP1 RPIA DNAJB13 KATNIP NFKB1 DDX11 IDH3B SGCB TNNT1 MCC CLEC1A YARS1 CYP4V2 SDHA SPART IL6R CISD2 TAL1 DYNC2I1 ADGRE2 GNAT2 MBP TTC21B MARS2 IRF4 DLL1 DEAF1 MARCHF6 BFSP1 KLKB1 CAPN5 PAX8 TDRD9 SLC26A1 DHCR24 AXIN2 IDUA GAA PDHX IKZF1 CST3 TNNI2 POMGNT1 RRM2B PLA2G6 GNAS HNMT PET100 KDM5B NADK2 MEFV EIF4A3 GPT2 PLA2G4A TICAM1 PRKRA FCGR2A GYG1 ADSS1 KLF11 WFS1 CDHR1 BRAT1 AP3D1 TUBB2A ARSB MSH6 PACS1 WNK1 RERE TIMM22 RPS19 CHMP1A MKKS STK4 SLC27A4 PEPD
Column: 13059_2020_2114_MOESM18_ESM.csv--Ensembl_ID
Caption: to be involved in Mendelian disease [1]. We found that 200 out of the 8**18**  Additional file 18: Table S18. OMIM phenotypes linked to the identified genes

Genes (199): PET100 GFI1B SLC27A4 TIMM22 MC1R CDHR1 CDCA7 PRKRA PPP2R1B ATP7B MCC NCAPG2 RPS10 CHCHD2 GFM1 BFSP1 PPIP5K2 CHP1 GNAT2 VPS11 BCL6 MARCHF6 MCM3AP CPM DRC4 DRAM2 CTU2 MKKS SERPINF2 LRIG2 EEF2 DDX6 ABHD12 PKD1 WNK1 MARS2 DNAJB13 BRAT1 TICAM1 CTDP1 FERMT3 ANXA11 ATL3 DNMT3A PDHX WFS1 FAAH NANS CA2 PPP2R1A KCNE1 CTNS SDHA AGRN TAL1 CACNA1A BID PLCB2 PLEKHM1 ELMO2 SPEF2 KDM5B RPIA NCF4 F12 VAPB TPI1 TAPT1 ATL1 MRPS34 ACVR1B RIPK1 PEPD PDE6D MEFV RPSA IDH3B AHCY RFWD3 GPT2 SLC9A9 PCNT TP53 ADSS1 NAGS UNC93B1 KIF11 KATNIP NEDD4 GYG1 EIF4A3 GAA POMGNT1 SLC25A24 RPS19 IFT54 MSH6 FCGR2A CHMP1A PACS1 STK11 FLVCR2 RERE EIF2AK4 NFKB1 ANKRD11 NLRP3 DHCR24 DDX11 BCR GLB1 ACVRL1 INPP5E ESPN CAPN5 PIGC CISD2 TONSL USP45 NCAPD3 NT5C3A STK4 CYP4V2 MCEE MAP3K8 TBP AP3D1 ENO1 SPART TDRD9 BACH2 ASNS CD55 B4GALT1 HPS3 CDKN1B PLA2G6 MBP YARS1 TNNT1 ARSB CARD9 CYB5A WDR35 CLEC1A KLF11 PIGG CST3 MAL HNMT IKZF1 CFH SLC26A1 SUMF1 GCNT2 SGCB RRM2B DNAJC5 DLL1 TFRC ELAC2 SACK1H IL6R POMGNT2 ANKLE2 RPS12 ADGRE2 PAX8 TUBB2A IDUA PLA2G4A CLN8 ETFDH KLKB1 TMPRSS6 UBAP1 AXIN2 HMGCR TTC21B LRMDA DYNC2I1 SPN DEAF1 PDE6G VPS13C KCNQ5 SPATA7 PRMT7 LAMB2 TNNI2 PICALM NADK2 LDLRAP1 MRM2 GNAS ANAPC1 NAPB NLRP1 IRF4
Column: 13059_2020_2114_MOESM18_ESM.csv--HGNC_ID
Caption: to be involved in Mendelian disease [1]. We found that 200 out of the 8**18**  Additional file 18: Table S18. OMIM phenotypes linked to the identified genes

Genes (84): ZNF649 ZNF266 ZNF93 ZNF875 ZNF211 ZNF530 ZNF274 ZNF404 ZNF264 ZNF329 ZNF793 ZFP28 ZNF701 ZNF285 FCGR3B ZNF135 ZNF681 ZNF529 ZNF345 ZNF549 ZNF880 ZSCAN18 ZNF90 ZIK1 ZFP14 ZNF470 ZNF304 ZNF571 ZNF134 ZNF417 ZNF808 FCGR2B ZNF468 FTL ZNF671 ZNF773 SEC23B ZNF544 ZNF677 ZNF28 ZNF432 ZFP30 ZNF606 ZNF577 ZNF551 ZNF814 ZNF461 ZNF586 ZNF273 ZNF772 ZNF790 ZNF528 ZNF83 ZFP82 ZNF587B ZNF256 ZNF547 ZNF776 ZNF154 KCNN4 ZNF611 ZNF543 ZNF107 ZNF419 ZNF253 ZNF559 ZNF585B FPR3 ZNF155 ZNF841 ZNF418 ZNF138 ZNF260 ZNF550 ZNF737 ZNF71 ZNF626 ZNF607 ZNF548 ZNF835 ZNF416 ZNF234 ZNF718 ZNF506
Column: 13059_2020_2114_MOESM16_ESM.csv--Target_Ensembl_ID; 13059_2020_2114_MOESM16_ESM.csv--Target_HGNC_ID
Caption: associated with the expression levels of one or more nearby zinc fingers (Additional file **16**)  Additional file 16: Table S16. Significant associations between the DNA methylation levels of SENP7 target CpGs and the expression of nearby genes (<250Kb)

Genes (312): GAS6 USP45 M6PR SMIM11 ANKRD11 GPR146 PPP2R1B ERICH1 ATP5MF SPEF2 PLEKHA7 DUSP8 RERE DEAF1 MRPL36 PKD1 COA1 SDC2 PLAAT3 KDM5B INSIG1 DRC4 BRD3 BAIAP2 PDE6G HEMK2 NEK3 MICALL2 HHEX THBS3 PLA2G6 ARL16 PCBP3 RBM45 MED16 RNF32 ATL3 KLKB1 GID4 HPS3 CD8B ZNF248 FRG1 TADA2B CDCA7L ANXA11 ZNF43 IFT54 SENP7 COL5A3 LILRA4 PLPP7 CBFA2T3 UBE2R2 GLB1 NFKBIE ZFAND2A MRM2 ZNF333 SLC12A7 GYG1 KLF5 CISD2 SLC12A2 TRIM16 PEX11A TARS3 VSIG2 XKR6 ZNF550 CCDC32 MYO1F LILRB2 MAFF ZNF875 OSBPL5 GNGT2 TPRG1L CTNS CTSL OMA1 ZNF586 KATNIP SACK1H RMDN1 FERMT3 ZNF320 CRISPLD2 ZSCAN32 CYB5A CA13 NCAPG2 IRF4 ZNF582 TMEM18 ZNF100 NAP1L1 SHOC1 ATP7B RFWD3 PXK METTL14 LRRFIP1 STK32C KPNB1 CLEC1A CA2 FMO5 RGS3 ZNF681 SLC26A11 CHCHD4 TMPRSS6 ZNF721 FNDC10 HCN2 EXOC2 ELF2 ZNF75A ZFP28 MKKS METTL16 IDUA CEP85 METTL2B RAB3IL1 KCNJ15 DNAJB13 MAP3K7CL POLM PCNT KRABD5 CHLSN SPATC1L PRMT7 PCGF3 ZNF347 ZNF708 PACS1 ZNF431 CYRIA ZNF425 TMPRSS9 ZNF324B ZNF268 TMEM175 NCOA7 ZFP90 ANKLE2 NADK2 DHFR2 HNRNPF AMDHD2 ACTR3B ACY3 ANKRD10 CCT8 ZNF331 PHOSPHO1 SH3BGRL3 PHKG1 SUGT1 ATAD3B PI3 ICOSLG SLC35B4 GNAT2 MUC20 DENND3 GID8 PDIA6 SIGIRR BACC1 SLC41A3 ZNF44 EIF2AK4 PRKRA SLC26A1 NLRC5 ZFP1 RASGEF1B ZNF718 PBLD KLRD1 ESYT2 SLC25A24 RAB37 WDR83OS FBRSL1 WDR1 CFH ATP9B TFRC LMTK1 NFKB1 NAPRT PRKCZ ABHD6 PDCD6 VPS36 B4GALT1 ADCK2 ZNF879 DCUN1D2 POLRMT METRNL CLBA1 WRAP73 CYP4V2 ADGRE2 ZNF407 KLHDC4 TSPAN33 MCC OXSM TMEM63C NAPG APIP SLX9 TRMT11 MRPL40 KCNAB2 ALDH3B1 CTDP1 IDO1 RASA4B MROH6 ZNF607 PARP1 FAM120B NREP SLC51A STX18 WASHC3 PIGC FAM174B ZNF432 PAX8 MC1R CHORDC1 MZT2A DNASE1L2 INTS4 PDHX SERINC1 THAP5 NAA60 AACS RECQL CCDC15 TMCO4 DNAJC13 TSNARE1 DYNC2I1 HDAC10 PASK NLRP1 ZKSCAN3 C8orf33 ZBTB32 ZNF69 ZNF362 RPS12 ECI2 SOX8 CHP1 PLA2G4B LDLRAP1 DLL1 QTGAL CCDC30 RPS6KA2 VAPB PRKAB2 ABCC5 NAA40 GADD45B YARS1 KBTBD3 ZNF544 ZNF548 GPAT4 TRMT2A SDHA CHCHD2 DBNDD1 SH3YL1 CHMP1A DDX11 FBXO41 ZBTB38 KIF11 MCM3AP ZNF266 TDG ACVR1B SECTM1 NSA2 ZNF276 ATP9A TEFM TNNI2 MRPS34 NUP153 ENO1 PSMF1 PWWP2B MRPL42 SPATA2L GFM1 ZNF773 BRAT1
Column: 13059_2020_2114_MOESM7_ESM.csv--GI
Caption: and trans-meQTL SNP were in close proximity (Additional file 4: Table S6, Additional file **7**)  Additional file 7: Table S7. Target CpGs that overlap with trans-meQTL CpGs identified by Lemire et al

Genes (583): GDE1 PSMF1 SPRED2 DUSP8 ZNF566 GID4 NAA40 ATP8B4 AQP10 PIP5K1A TBP SPEF2 ZNF480 MRPL36 ADGRE2 ZNF582 CCDC102A MRPS30 RAB3IL1 ERICH1 ZNF555 PGM2 KLF5 KDM5B ZNF519 ABI1 USP36 FN3KRP TDRD9 RECQL PLK2 RPS12 APIP MRPL40 DNAJC5 PKD1 NEDD4 DMAC1 RUBCNL ZNF362 PLEKHM1 ZNF708 GAS6 FRG1 SPATA2L KBTBD11 MED16 DBNDD1 MLXIP TSNARE1 DYNC2I1 FBXO41 DRC4 KCNAB2 RNF220 PDIA6 ZNF10 ZNF331 KLHDC4 CCT8 RAB37 CWC15 FZD3 CACNA1A FNDC10 SACK1H ZNF180 ZNF69 CDCA7L POLRMT CAPN15 CHP1 ALDH3B1 CA2 RITA1 IFT54 ZNF746 MYO1F USE1 PSPC1 EIF4A3 NCF4 CDH4 SH3BGRL3 GID8 PPP2R1B CELSR1 OGFR WRAP73 HIVEP3 ZSCAN32 HSD17B11 PACS1 WSB1 TMEM63C ZNF550 PDHX TIPRL GCNT1 DNMT3A ZNF276 STX18 CCDC32 CLEC1A PRMT7 TEFM BACH2 RABL2A ZNF333 PHKG1 RPS6KA2 ACVR1B ICOSLG MAP10 RFWD3 MARCHF6 SP140 FHIP1B ZNF773 PDCD6 BRAT1 DEFA4 GNAS VGLL4 SYK ECI2 PIGC OMA1 PCNT ZNF107 ZG16B MTG1 ZFP1 METTL16 PDE6G MYL5 ATP7B SELENOW ZNG1A NAPRT ADSS1 ATP9A POLM ZNF793 ZNF544 GSK3B OPRL1 ZNF239 TRMT11 AMDHD2 MAFF MTRF1 KRABD5 SLC27A4 ZFP28 CCDC30 GOLGA8A PCBP3 CD8B STK4 SUGT1 EEF2 CHLSN AXIN2 CD37 IGSF8 MRI1 SENP7 NCAPD3 SND1 SIGIRR CLBA1 METTL2B CTU2 PLA2G4B ELAC2 NFKBIE USP45 MARCHF8 SDC2 PDPR TACC1 TSPOAP1 HDAC4 ZNF586 MCC RASGEF1B DDX11 GTF2F2 SUMF1 AP3D1 RFLNB CMPK1 EVI5 SHOC1 ZNF681 MAP3K7CL GEN1 TIGD6 NLRC5 XKR6 RASA4B THAP5 TMEM185B GATD1 SFRP2 MIER2 SCFD1 TAL1 GYG1 HMGCR PHOSPHO1 DHCR24 PPIP5K2 C8orf33 MTIF3 TOR3A ZFP90 ATAD3B CHMP1A ACTR3B ZNF425 SECTM1 WAPL ENO1 RGS3 ZBTB35 IQSEC3 GPR146 NREP B4GALT1 ARL14EP CTDP1 REEP5 CISD2 UBE2F ESYT2 RIMKLB EEF1AKMT2 ZNF548 DAPK2 RNASE6 KATNIP KPNB1 VAPB OSBPL11 GART ZNF624 MAP3K8 ADM2 PLB1 CCN3 VPS41 CST3 ZXDC ARHGEF11 IDO1 GTF3C4 MZT2A RNF32 ZNF320 NUP153 BFSP1 DIPK1B FLVCR2 ZNF607 TICAM1 SDHA DNAJC13 KCNJ15 GADD45B AACS PSMA4 ZNF443 SLX9 PXK CHMP3 TRIM16 ZNF35 GPAT4 ACCS QTGAL DIP2C DNAJB13 POLR1G LRRFIP1 SPATC1L SLC26A11 NAA60 PLA2G4A PLA2G6 ZNF512B WASHC3 PI3 EIPR1 TAPT1 NAP1L1 MASTL PTPRN2 TPRG1L LARP4B TFAP4 ZNF718 ZNF613 NOB1 COL5A3 NT5C3A ZNF540 CTSL BACC1 GNA12 STK32C RGS12 SUSD3 SOX8 LILRB2 EIF2AK4 COA1 GFM1 BCAS4 OSBPL5 RIPK1 KIAA1671 AFAP1 GLB1 ATL3 RPS20 MC1R TMEM18 SLC35B4 SPN LILRA4 FURIN NFATC1 SLC71A2 NEK3 ARSB CA13 INPP5A ZNF688 GAA FAM43A PRKCZ HHEX ZBTB38 MBP INSIG1 VSIG2 SLC39A10 MMP17 DNASE1L2 MICALL2 MYOM2 FBXO30 TPI1 POMGNT2 SLC12A7 DHRS4L2 SPART TONSL TMEM51 NADK2 GRB10 SERINC1 ZNF347 SH3YL1 CHCHD4 ZNF266 ARHGEF7 CAND2 SMIM12 SLC25A24 PWWP2B GTF2A2 ELF2 KCNQ5 WDR83OS ZNF546 ZNF273 RNF187 NCOA7 CYP4V2 HEMK2 ZNF436 ZNF268 DDX6 ADAP1 ANKRD10 ZBTB6 CBFA2T3 WDR35 BMP6 IKZF1 ZNF669 MRM2 ZNF701 SLC41A3 ICA1L SQLE HCN2 EMB PARP1 ATP9B CHCHD2 ZNF44 NOC3L TMCO4 RNF126 NFKB1 MROH6 EPS8L1 PBX4 MRPS34 TMEM175 ZNF100 CROCC2 GNGT2 ZFAND2A METTL14 ZNF879 ZNF431 KLF11 RMDN1 HPS3 NLRP3 PPP2R1A SEC14L1 CYRIA TDG TARS3 VPS13C PIGG ZNF432 TADA2B DENND3 PASK ZNF205 CYB5A RSF1 BRD3 ZNF324B KLRD1 PLEKHA7 LMTK1 POMGNT1 PEPD PAX8 HDAC10 MRPL42 TRMT2A GNAT2 TMPRSS9 ABHD12 BRD1 TNNI2 MBD6 CCDC15 YARS1 ZFP82 KCNE1 ZNF506 ZNF248 BMAL1 ZKSCAN3 THBS3 ZNF600 TUBB2A MAP3K10 BEND3 DCUN1D2 PLCB2 DLL1 TTC39B ZNF619 CTNS CXCL8 ATP5MF FAM174B PLPP7 MCM3AP FAAH MEFV METAP1 PRKRA SYNGR1 CEP85 KBTBD3 SLC9A9 CEP170B ATL1 F12 BCL6 KCNMB4 ETFDH ESPN PLAAT3 TMPRSS6 KIF11 RPH3AL ZNF721 SLC12A2 CD55 DPYSL4 RPTOR RNF166 CEP192 M6PR IDUA CALHM6 EXOC2 PEX11A FLYWCH1 HNRNPF ATG4B LPCAT2 ZNF43 PBLD ZNF611 GTPBP4 FAM120B CAPN5 WDR1 SLC26A1 LDLRAP1 CARD9 MUC20 ABCC5 INTS4 PPP2R2D DUSP28 CPM ABHD6 RERE SCCPDH ACVRL1 FBRSL1 CCDC13 CHORDC1 TTC34 ZMAT3 PCGF3 DEAF1 MXRA8 CSNK1G2 DGCR6L VPS36 PACSIN2 NCAPG2 KLKB1 ZNF283 ABR ZNF197 C6orf89 SMIM11 ZNF875 ZNF75A ZNF202 ACY3 CUL2 FOXK2 MAN1A1 UBE2R2 B4GAT1 ZNF558 WFS1 ANKLE2 NCLN ATP11A ARL16 ZUP1 BAIAP2 ZNF407 ANKRD11 MARS2 IRF4 NAPG FES METRNL SAMD3 ZBTB32 CRISPLD2 GLI4 SLC15A4
Column: 13059_2020_2114_MOESM9_ESM.csv--GI
Caption: Table S6, Additional file 7: Table S7, Additional file 8: Table S8, Additional file **9**  Additional file 9: Table S9. Target CpGs that overlap with trans-meQTL CpGs identified by Huan et al

Genes (319): ERICH1 ZNF607 SLC35B4 EIPR1 USP36 CBFA2T3 SPEF2 ZFAND2A MTREX UBAP1 B4GALT1 PDPR DGCR6L INSIG1 PLA2G6 FES PRKCZ TNNI2 WFS1 ADGRE2 KDM5B WSB1 CARD9 RASGEF1B WDR1 ZNF473 TEFM ZNF718 ACTR3B IRF4 MRPL36 ATP5MF ZNF248 ZSCAN32 CYRIA MCM3AP MEGF9 C8orf33 RFWD3 SEC16A IDUA ZNF320 PBLD METTL14 OMA1 ACY3 ZNF44 SPATA2L ICOSLG INPP5A LILRB2 QTGAL LMTK1 ZNF619 ZKSCAN3 RNF166 HNRNPF ADM2 F12 CHMP1A MYO1F DNAJC13 NFKB1 GYG1 CDHR1 ZNF180 TONSL ZNF875 ZNF540 CA13 IFT54 OSBPL5 NAGS ARK2N TPRG1L BCR PLAAT3 NAA40 GNAS CAPN5 ZFP28 GOLGA8A SLX9 GDE1 ABCC5 MRPL40 SACK1H INPP5E NAP1L1 DEFA4 HEMK2 METTL2B MUC20 CTU2 SLC12A2 POLRMT KIAA1671 CYB5A ZNF100 PSMA4 PCNT GEN1 VPS41 DNASE1L2 ZNF544 ANKRD10 SLC71A2 DYNC2I1 MAP3K8 DUSP8 MPP2 GNAT2 PRKRA BRD1 ZNF324B PLEKHM1 BAIAP2 PLPP7 RASA4B ANKRD11 PHKG1 STK32C TTC39A PHOSPHO1 ZBTB32 TPI1 NAA60 ZNF586 CDH4 GNGT2 MCEE ESYT2 GART FNDC10 IDO1 PKD1 MC1R PRMT7 DCUN1D2 TRIM16 ZNF708 POLR2E NLRP1 ZNF283 FCGR2A ZNF506 LDLRAP1 LLGL2 SOX8 ZNF333 SELENOW ZNF276 ZNF266 PDHX PSMD5 LAMB2 UBE2F NAPG TMCO4 GAS6 ZNF431 PLEKHA7 AFAP1 SH3YL1 MAFF PXK IL6R GFM1 TRMT2A AMDHD2 GPR146 ZFP90 HSD17B11 MBD6 CLEC1A FAM120B MRM2 METRNL MMP17 ZNF611 METTL16 CEP170B RPS2 APIP SIGIRR ATP9B ATP8B2 THAP5 ZNF721 TTC34 ARL16 ANKLE2 CLBA1 ABHD6 TSNARE1 TAPT1 EIF2AK4 NFATC1 UBE2R2 TMEM18 TMEM167A KRABD5 AP3D1 PCGF3 KCNAB2 KLRD1 ZNF43 LILRA4 MEFV KATNIP MZT2A NOB1 ZNF669 CISD2 TMEM175 SMIM11 SNX4 COPS7B USP45 NUP153 SUGT1 ZNF582 INSIG2 LRIG2 VPS36 LRMDA SECTM1 CCDC180 SGMS1 ZNF75A NCOA7 DRC4 PDE6D CHLSN CMPK1 PPP2R1B MRPS34 ZNF69 ZNF626 ATAD3B TMPRSS6 RRP1B ZNF793 FRG1 HNMT ESPN DNAJB13 FOXK2 HDAC4 SYNGR1 CCDC32 ZNF688 MICALL2 ATP7B LSM14A CHP1 MROH6 DHFR2 C6orf89 EEFSEC ACCS DEAF1 METAP1 PICALM SLC25A24 CTSL MTG1 ALDH3B1 HPS3 KLHDC4 GID8 TOMM7 RMDN1 ARHGEF39 NEK3 CTDP1 SPATC1L ATL3 TSPAN33 NAPRT SLC26A1 SDHA WRAP73 TRMT11 ALOX15 SLC12A7 AP2B1 PARP1 PACS1 NLRP3 PPP2R1A GATD1 GCNT2 THBS3 HDAC10 MAP3K7CL CA2 DDX11 FBRSL1 BRD3 ZNF519 CTNS TBC1D2B GPAT4 AHCY PSPC1 GSK3B CCT8 VDAC2 TADA2B STK11 NCAPG2 RECQL ZNF331 MAN1A1 GLB1 SENP7 TAL1 DBNDD1
Column: 13059_2020_2114_MOESM8_ESM.csv--GI
Caption: for associations, such studies are expected to produce partly overlapping outcomes. We found that 163**8**  Additional file 8: Table S8. Target CpGs that overlap with trans-meQTL CpGs identified by Gaunt et al

Genes (2089): ARHGEF18 MARCHF6 ZNF793 ZNF431 RDH5 VPS8 GTF2IRD2B TBKBP1 ZC3H6 SLC35B4 YME1L1 KBTBD3 TCF19 BET1L VPS28 MDM4 FUT7 FDFT1 ZNF626 ZNF546 CFD PEX11A SHOC1 NCAPD2 TFR2 SEC14L1 ARMC1 TRIM28 LAMTOR3 DDX11 MKKS REPIN1 FBXO30 APTX PYROXD1 GFER TIMM22 BAG5 NRBP1 PEMT BCL10 RPS6KB2 ABRAXAS1 TOM1 LDHD ACD HLA-DQB1 UBE4B COL9A3 IGSF8 ZFP90 DOCK3 COG4 ZNF79 SPIRE2 ZNF324 PIGG KLF5 PHLDB3 NICN1 G6PC3 GATAD2A TRIM38 RASSF7 NMRAL1 ZNF142 PDHB DNAJC13 VRK3 GDPGP1 ZNF718 THAP8 IQGAP1 KDM5A NAA80 ATRIP PRMT7 CROCC2 TTLL4 LRRC45 EML3 SLC71A2 GSDMD KLHDC8B SYK DRC4 SDHA AFF3 NCF4 CACNA1A KNDC1 ATP6V0E2 TPI1 TRIM11 ICA1L KNSTRN ZNF266 BTN3A2 ERCC2 YTHDC2 PPP6C DNAJB13 ZNF584 KLRG1 URGCP PRPF6 SEC16A POLDIP2 RGS3 TBCD ZKSCAN4 SH3BP1 NUP214 ADCK2 RNF138 CRAMP1 EPS8L2 PCGF3 RIOK1 EIPR1 SLC9D1 PPP1R12B CROCC HEMK1 CCHCR1 OCIAD1 RPS6KA4 ZNF696 ZNF284 MRPL11 ZSCAN32 GTF2A2 PWP1 SCAP ZNF649 MMP17 ZNF90 PLA2G4A CREM HSBP1L1 TNPO3 PUSL1 ATAD3B SLC2A4RG SLC35B3 ZNF547 ABCC10 CHORDC1 DMWD SACK1H ENO2 MCEE EXD3 IL6R GNAT2 PARD6A ZNF879 IKZF1 GNAS RFWD3 DAPP1 TNNT1 RSRC1 NEK4 PPP1R26 DUSP28 ITSN1 CPQ SDSL ZNF473 EFTUD2 MRM2 NAGS ST3GAL2 CA13 CYB5D2 SFSWAP KLKB1 FADS3 CD53 DSP SYNGR3 NUP153 SHISA5 TPD52L2 SDF4 ADGRE2 SLC26A6 ZNF708 QPRT FLYWCH2 CDK11A ASF1A MED16 RHD ATRAID SUSD3 C2CD2L TXNRD1 CCDC137 TST MEFV GTF3C4 CCDC92 SDC2 ZNF292 CCDC13 H4C8 PSTPIP2 CAB39L ZNF778 CCDC17 POLR3K CWC15 PTGFRN RPL3 BRAT1 ZG16B YY1AP1 ARHGAP33 DYNLRB1 DGCR8 HNF1A CHMP1A VWF ATPAF2 ATG101 PIGC DRG1 LIMK2 EFNA1 TUBB2A PLXNB2 GGCX TRIM16 POLRMT SPN MTMR11 GSAP SLC12A1 ALG11 PLAC9 AMDHD2 PADI2 RPIA ZNF835 PNPO ZNF418 MSRA ZNF320 THBS3 MRPL51 CD101 ZSCAN18 WDR83OS KMT5A ANKRD13D EMB DBNL TTC34 NQO1 FLVCR2 COPE SLC35D2 WDR37 ZNF345 ZNF213 ROM1 NDUFS8 GOLT1B CFH CD300E GADD45B SAAL1 MAPK3 SLC25A1 ZNF586 ZNF493 ARSB ZNF862 SPCS2 SUGT1 NEK11 MAN1B1 HEMK2 SPATA2L WFS1 KLHL27 MAF1 CELSR1 CLN3 RNF220 VGLL4 CACYBP MOSPD3 ACTR5 SLC7A5 LSM14A BRD3 SLC51A MED24 NDUFC2 TNFRSF10A SLFN13 CD55 ZNF717 DUT ZNF780A KLRB1 CTSB KATNIP SLC25A24 EHHADH H2BC11 ZNF174 ARVCF ABI1 FKBP2 B4GAT1 PLCH2 FBXW2 AHNAK2 AHCYL2 ALOX12 C3 GLRX RPL8 SIRT3 UBE2R2 MAMDC4 EFEMP2 PEX12 CLIC3 CHTF18 TRAPPC12 ZNF319 MFGE8 SFI1 ELP5 KLC3 SLC35E2B D2HGDH ERICH1 HDDC3 MLXIP CCT8 GDE1 TVP23B BORCS6 ZNF253 MZT2B BLM METAP1 NFE2L1 SLC25A17 CYB5B GAK VPS41 MRPL20 UBA7 ZNF28 SS18L1 MPI KPNB1 BAIAP2L2 B4GALT1 GCNT1 CD52 TSPAN33 CCDC77 DPYSL4 GUSB B3GALT6 INTS11 DTX2 ZNF480 NXPE3 ANKRD11 COMMD10 SPEF2 ATP13A2 ERCC1 GREP1 TMEM51 TRMT2A GINM1 PICALM MAK16 PPP2R1B HSD3B7 PRXL2B BAIAP3 ZC3H12D EIF4E3 PFN2 TOB2 CLCN7 ING3 NDOR1 TECR ZXDC PIDD1 ZBTB35 RUSC2 M6PR SZRD1 C22orf23 ACCS DDX18 CHP1 ECSIT RPP38 GOLGA7 TAPT1 PPP1R14B CDCA7 DHRS4L2 HNMT FTSJ3 CCDC57 MRPL19 RPSA CLEC7A PKD1 ZNF439 TBC1D2B CTSS NPHP4 USE1 PHF10 RMDN1 ZNF491 COMMD7 CSK SLC39A3 APEH HOXB3 SLC22A5 ZSWIM4 H2AZ1 UROD CAPNS1 FNDC10 RCBTB1 ZNF419 SLC22A4 ADAP1 RTP5 ZNF212 PRSS53 PSPH RUVBL1 ZNF554 ZNF467 RBAK FAM120B TREX1 PLEKHM1 PDXK KDM5B ZDHHC8 ATP1B3 LSS TPGS1 ZNF772 FANCA LCAT ZNF543 ZBTB38 IDO1 ARL16 DAP3 HELZ2 SECTM1 MAP3K7CL TP53 SPPL3 RASA2 XKR6 GDPD3 ESS2 ZNF175 GPSM1 CNIH2 COX5A GPR35 MPHOSPH8 LYRM4 CMPK1 CYP27A1 PSMD13 INTS5 C19orf53 TMEM81 TPST1 MTRF1 SLC5A6 EIF3C SHFL OGFOD3 HDAC4 SLC39A13 SF3B3 ANAPC1 EXOC3 HPS3 ZNF486 AQP10 SNX8 GET4 KIFC2 GOLGA8B WARS1 FMNL3 GZMM STK17A ZNF302 PAPLN ACAP1 LIMD2 AGPAT2 FAAP100 STK36 MSH6 LMNTD2 CC2D1A MSANTD2 RPS2 EFCAB7 S100B ATP5MF SPRED2 CRELD2 DEFA4 SEC31B LTBP4 LILRB2 SMARCC1 DCAKD NAA40 C16orf86 RNF43 FGFRL1 REEP5 CYLD INPP5A ACADS RAB40C RACK1 CDKL1 ZMAT3 IRF7 PTDSS2 ZNF446 YPEL3 WDR62 NCLN HDAC10 TNFRSF14 CCDC78 PLEKHN1 LYPD2 PHF19 LRRFIP1 CNOT9 NTMT1 ZNF552 PTPRN2 ZNF282 CST3 STMN3 SLC39A1 PPM1M GCM1 ATP2A1 CDC42BPB CEP170B RPLP2 IDH3B JMJD8 ZNF707 SLC41A3 ZNF331 RASA3 ARMC10 QTGAL PDHX DPP7 PLPP7 BRD1 FERMT3 ZNF561 H2BC21 ZNF155 BEGAIN BEST1 PF4 ZNF669 ZNF440 ZNF668 CEACAM3 H2BC12 ZNF7 ABCA7 MST1 PSPC1 NUBP2 ITGB3 CLBA1 PTPRJ RNF212 GID8 RAB6A C21orf91 DRC9 ZFP82 FNBP4 PHKG1 ZNF43 LRWD1 SNED1 ANO9 DNAJC17 PDE6D PLEKHA7 ZNF567 E2F4 EME2 CYB5R1 ATP9A IFT54 TUFM PRMT2 UTP18 DNASE1L3 FAM43A CTDNEP1 CAND2 ZNF470 STAP1 SELENOO NAA60 CUL2 VMA22 ZNF540 B3GALNT2 MBD6 GOLGA3 MRPS34 UBE2M TACC3 DUS2 SBF1 ILKAP NFATC2IP MAPKAPK3 MEPCE KLRD1 CLEC12A DENND3 ZNF268 NRBF2 GEN1 AACS MORC2 ZNF701 IL17RA SAMD10 ACP2 HSPG2 PABPN1 PCMT1 AHCY ZNF799 DEPDC5 SLC66A2 TMEM175 PACS2 MTFR1 VMA12 MRPL42 HSF2 MICA GALNS TMEM121 ZNF619 B3GLCT LRIG2 ABR PTPN23 NANS VPS9D1 TUBB4A WFIKKN1 ZNF12 LRFN4 BANF1 MIF4GD MAP3K10 C8G SIRPB1 ZKSCAN7 H1-10 RAPGEF3 GTF2F2 ULK3 MYO15A CHPF POMGNT2 DECR2 VPS53 MZT2A MYPOP ODF2 NEIL2 KCNA3 TRIM22 CRTC3 ZNF585B HSPA6 CLEC12B IFFO1 SERINC3 MOK GCFC2 ATXN2L TMEM116 PARP1 HNRNPA1 ITGB3BP PLEC GAS6 SF3B2 UBXN7 ZP3 RBM45 AGRN MLKL RNF166 NOC3L POFUT2 ZNF517 RIF1 MAPKAPK5 L3MBTL2 ALKBH4 POLR2I TRIB2 ZNF490 TCF25 METRN RBM43 TOP1MT OASL PRDX2 PTK6 GPA33 CHMP3 USP53 ZFTRAF1 ARLN IFT140 SUPT4H1 AMT IKZF4 PASK RGCC FUOM GART RBP7 ZNF682 GOSR1 PRDX6 CD8A SMIM12 LTBP3 CCDC71 AARS2 MAPRE1 PRELID1 MARVELD1 ISOC2 DDX6 PAM ZNF565 SCFD1 PRDM4 TNNI2 SULT1A2 GTPBP4 CRYBG2 DNAAF5 CCDC127 TOM1L2 TMEM150A ABCA2 NUP43 YJU2B ZNF107 CCR4 RIC8A POLR2E TPRG1L FAM219B SMAD1 RIMKLB VPS11 HLA-C PRKAR2A PGP ZNF544 KCNN4 PARP10 CBX1 TTC21B TLCD3A PTPN11 MRPS30 SCNN1D GPT2 ZFYVE27 FAAP20 DHODH H2AZ2 NLRP7 SLF2 RPUSD1 WRAP73 C6orf120 POFUT4 RNASE6 VPS13C CYP2D6 TCIRG1 SIK2 FN3KRP UNC45A RASGEF1B TDG HIF1AN ACVRL1 MAST2 ABCC5 DHFR2 CEP192 HSD17B11 PIEZO1 PEPD TIGD6 SH3BGRL3 MFSD6 C8orf82 SLC38A10 AFAP1 ELMO3 NUP85 ARFGEF2 ELF2 TRIOBP SUMF2 BAIAP2 MTX1 FHIP1B SGMS1 YIF1A LONP2 NUDT9 ZNF432 NLRP1 BTN3A3 EPHB4 CKAP2 CCNF PPIP5K2 TMX2 SLC27A4 MRI1 DCBLD1 HSP90AA1 ZNF600 CHFR ORC5 CDHR1 NPEPPS PLEKHA3 OMA1 MXRA8 GID4 ABHD6 VDAC2 TMEM150B H2BC5 SLC16A3 TACC1 RSRP1 VPS36 PSMD9 CHCHD4 NBR1 ZNF681 MAN1A1 ZNF568 ZBED4 TMEM127 SSH2 AXIN2 ANXA11 ZNF205 ANGPTL6 JAG2 ZNF607 ZNF404 RPS5 ZNF823 PAX8 FOXK2 TIGD5 CLN8 EHBP1L1 LRRC37A BRF1 PDE5A MPP2 KCTD5 SNAPC4 ATP5F1A RAD51 FASN TEF TMEM50B ZNF239 GTF2B ZNF132 TDRD9 ZNF502 ETFDH CTSL ALAS1 MIER2 NEK3 PPP2R2D ZFP14 ZNFX1 USP36 FBXO41 TADA3 ZNF714 MEGF6 CAPN15 TMEM128 ZNF10 HP KLHDC4 ADAM8 CCP110 NFATC1 OXSM BLVRB CSKMT PTK2 STX18 COL6A2 RNF187 EXOC2 CLP1 ZNF773 SLC26A1 ZNF286A TRIM13 RPS28 HCN3 NUDT14 HLA-DQA1 SH3YL1 PDE6G RPH3AL ZNF814 PDIA6 XRCC5 GLB1 CRISPLD2 DESI1 PACS1 ZNF250 IFT38 CCDC32 FIBP PSMD3 CCN3 ZNF555 NHERF4 ZNF783 TMEM18 BTNL8 TIPRL LGALS3BP SREBF1 LRRFIP2 LGR6 RFLNB WNK1 ASNS DDX42 NABP2 CRIP2 ATP8B2 ZNF582 ZNF506 NAA25 SLC25A23 SLC9A3 ZNF529 ANPEP GUK1 SLC7A6 PI4KA MPZ TMEM254 PLA2G4C EIF3B CEP72 COPZ2 MANBA TMEM80 FGFR4 C6orf89 CNKSR1 NBPF3 WDR5 ZNF417 GGPS1 IRF6 OPRL1 TTC16 LGALS1 GSTM2 KCNQ5 ZIK1 MXD3 TAL1 DEAF1 TRPC4AP INCENP PTPN7 RPS8 TOMM7 FLNB KCTD7 RHOT2 OXLD1 C21orf58 STX4 NFATC3 MYEF2 GBP4 BRD9 BTBD6 SLC12A7 TEPSIN RERE ZNF407 KLF2 THAP5 MAN2B1 SLC12A4 SLC12A2 CFL1 SSU72 HSBP1 TSC22D4 TMEM115 WAPL NAGK NSA2 TSPAN14 CDIPT DNASE1 ARMC5 ATL3 GPER1 PPP1R16A KYAT3 HLA-B GRN PCNT CDCA4 CHLSN ZCWPW1 DGAT1 EIF2AK4 LSP1 ZNF605 SPART RCE1 MICALL2 C16orf54 TMEM50A LAMB2 DPEP2 IFITM1 EIF3CL ASPSCR1 TFRC PILRB CCDC30 DAPK2 ZKSCAN3 WWP1 ECHS1 MAP4 PTGR2 COA1 CIAO3 GLYCTK ITFG1 ZNF317 TRMT61A VSIG2 PZP MYL5 NEFH DPH7 ANKRD54 MUC20 WWP2 ZNF664 ALG12 ZNF276 CDK5RAP2 RHBDD2 AIFM2 ZFP28 MCC ZNF485 ELAC2 ECI1 RBFA PWP2 PHACTR4 ZNF846 IMP4 TMEM167A CTSG SOX8 ATP6V0D1 SLC49A3 LONRF1 TANGO6 MRPL36 SYNGR1 UAP1L1 CCDC15 ZNF436 MYO1F BLTP3B ZDHHC11B MTCH2 MAEA SAMD3 DNMT3A IMPDH1 PPP2R1A SLC17A9 CNTRL PES1 UVSSA STXBP1 SLC35E4 IDUA LYNX1 VPS35 GOLGA8A ZNF853 ZNF335 CFAP157 MAP3K11 CENPC SLBP ZNF566 SELENOW ECI2 ACVR1B KRABD5 CDC16 RAPSN RABAC1 IL17RC EID3 GFI1B DGKQ ZNF69 SMG8 PPAN AKT2 TNFRSF4 MEI1 GCHFR HNRNPF ZUP1 ZNF587B RASA4B RECQL ZNF765 LILRA4 STK4 DYNC2I1 NEDD4 TYW1 CARMIL2 KIAA1143 ZNF585A VAPB LILRA6 GSDMB MUS81 TM4SF19 MZF1 THAP3 ZNF461 COPS7B SCCPDH LSM3 FAM174B TSNARE1 VIL1 COX6B1 ZNF248 CDCA7L CD72 CEP43 GPAT4 FAHD1 BCS1L CD37 PGM2 NUDT8 PIK3IP1 MTRF1L SIGIRR ATP11A UQCC6 ANKLE2 PLAGL1 H1-0 ANAPC15 SMIM11 MARCHF2 RNF185 KSR1 RDH13 MTG1 LBHD1 PCM1 KCNJ15 DCXR CDK11B TRMT11 ZNF200 NUP160 C3orf62 CCDC146 ZDHHC5 KCNE1 THOP1 ZC3H3 HYAL3 POLR2J PDPR CXCL8 IQSEC3 ZNF225 NOD2 NAP1L1 TPPP3 NOB1 CHMP4B GNA11 TYSND1 SPATA7 COL18A1 UBE2I CLTCL1 SPG7 SNX4 XRRA1 NAPRT PPIH DIP2A CCDC154 SNRNP25 SYT2 ZNF124 PLTP TMPRSS9 ZNF852 LDLRAP1 RABL2A SGF29 EEF1AKMT2 HHEX ZNF184 ZNF519 GPX1 TANGO2 MAT2A GNPTG CALU DPAGT1 PELI3 PRSS36 RPL14 PLAAT3 MAFK DIPK1B LMLN SND1 CTDP1 USP45 CRIP1 NME4 SIPA1 SHARPIN SEMA6C PRKRIP1 ZCCHC8 MICAL1 CRKL CCDC102A NKAPD1 KRABD3 CARD9 FURIN WDR35 RNF40 LGALS9B DALRD3 AP3D1 ACOT7 NECAP2 FAM20A KBTBD2 CRACR2B PTPRE DHX38 RPTOR SERINC1 PGBD1 IGHMBP2 MCM3AP NAGA PLA2G6 ZNF391 DENND6B TMEM141 FBXO25 PHOSPHO1 GRPEL1 ATP8B4 KCNAB2 ARHGEF7 TM2D3 ZNF44 C8orf33 DGCR6L AXIN1 RNF32 ZNF581 CLEC9A TBP ZNF140 TBX6 SLPI ZNF501 EIF5 NLRC5 RABL2B VPS35L SARAF POLM GBP5 ARL14EP BTN3A1 EIF4A3 ALDH3B1 VASN RRM2B RRP1B NDUFS2 HNRNPA1L2 NREP CSNK1G2 PIGQ BACC1 ZNF441 HMGCR ZNF512B BCL6 ZNF589 C2orf68 ZNF513 ZNF202 WASHC3 NMT1 MREG KLC2 UPF3A FLYWCH1 ALAD RHBDL1 C1orf159 ZNF84 ARRB2 ZFYVE21 ZNF181 CORO6 YJEFN3 CDH4 ZDHHC11 ZMIZ2 ZNF443 ENTR1 GNL3 GOLGA1 MTA2 MAPKBP1 PYGB AP1B1 MOCS3 ALDH16A1 CTNS RABGAP1L NLRP6 ADSS1 NSF GAA TMEM101 RPAP1 ZNF34 ARRDC1 NF2 ZNF362 ZNF518B CYP4V2 SNRNP48 LRRC37A2 NAPB CLEC1A ZFP1 PGAM5 SMARCB1 KCNMB4 NAB1 ACTR3B INTS15 GPAT2 PSMF1 FBXL16 BTN2A1 SNX32 HEXD TPM3 KLHL20 PANX2 PSMD5 KBTBD11 HOXB4 AK9 RAD52 PLD4 ZFP41 CPM STAU1 NLRC4 KYNU LPCAT2 ZNF613 CHD1L RNF126 TXNL4A OSBPL2 NLRP2 METRNL LRRC41 SLC2A9 MAD1L1 B4GALNT4 TTC39A VPS37B ZNF646 BCAS4 ZNF25 GSK3B TONSL ZNF121 MTREX PSMA4 SENP7 HAGH RPL36AL CHST14 ZSCAN9 NPDC1 ANAPC2 KAT2A ENTPD2 GFOD2 UBE2F USB1 TMEM248 PHYKPL NOXA1 TNK2 LMF1 MVP UFD1 USP37 DHPS HOXC4 SELENOM ADM2 KLF11 LANCL2 TEDC1 DLL1 TRAF2 ZSCAN16 UBA6 ZNF721 SKI CCDC88B SSNA1 CTBP1 ZDHHC1 MBP DRAM2 ANKRD26 ZNF638 POLR1G KIF11 FAM20B PHF11 SLC15A4 ZNF514 KCTD13 LCN12 ITGAL AGO2 LRIF1 STK32C NINL TAS1R3 MYOM2 MRPL28 ZNF189 A2M LPCAT4 TEFM FES SLC35F5 ATXN7L2 ACBD5 CCDC180 FZD3 TMEM169 DIRAS1 RUBCNL FAAH EEF2 CDK2AP1 ZNF273 SPON2 SFRP2 PIAS2 ETFBKMT ELAPOR2 CORO1A YRDC ZNF425 DTYMK PCNX3 TIMM13 MRPL21 RHOBTB3 PLD3 RIPOR1 CABLES2 RNF175 TFAP4 CDKN1B NLRP3 ABHD12 ARK2N CD9 ZNF347 FCGR2A KRTCAP3 SMG9 PLB1 CA2 TNPO2 BRICD5 FN3K HSD17B13 MRFAP1L2 ING5 ZNF683 CCNC BEND7 DVL2 PWWP2B DTWD2 GBA1 MTIF3 TMPRSS6 LGALS9C ASL STYXL1 UBAP1 DDX31 CBX5 WDR27 GMEB2 RMDN3 DIXDC1 SLC26A11 HES6 DNAJC5 ZNF786 MFHAS1 PHPT1 TOP6BL CDC42SE1 ARHGEF11 PACSIN2 GNA12 BFSP1 CUTA TICAM1 ZNF875 ZNF624 ZNF337 ZNF776 ARIH2 ZNF35 ZNF75A DENND1C FCGR1A GPR137 ZC3H8 DPP3 TTLL3 SLX9 KANSL1 NDUFAF3 RNF123 UPK3B P4HTM CCT6A ZNF304 GSN ANP32B BID GYG1 PAXX ADIPOR1 CRCP RAB37 NADK2 RPL12 ZFAND2A ZNF738 APIP TADA2B MROH6 P2RY11 RNF169 BMAL1 RPAP3 SLC25A16 DHRS12 PECR CYB5A HMGN2 NCAPG2 ZNF429 CTSW H2AC25 DDB2 AP2B1 RGS12 PDCD1 MARCHF8 GLI4 STAG3 TNFAIP6 DCUN1D2 CISD2 CCDC47 ZNF558 MICALL1 ATP9B ZNF138 ZNF333 PPIA ATP13A1 SUN1 ASRGL1 POMZP3 NFKBIE ADGRE3 PRKCZ AP5B1 TMEM53 GATD1 CIAO1 MYBPC3 LPAR2 QSER1 ZFP69 ZMYND15 SMPD2 METTL26 ORAI2 PBX4 RPS10 TMEM185B MSANTD4 ORMDL3 CYBA SAPCD2 EHMT1 TELO2 ENO1 VAMP5 SPACDR C20orf204 CDIP1 FAM167A HLA-DQA2 PXK VAT1 TPPP CALHM6 WDR97 NFKB1 ESPN GRINA MAL EPS15 RSF1 HLA-DRB5 DEF8 EVI5 RPL13 PGAP6 HM13 PPA1 ZNF606 SETDB2 MAFF DUSP8 HLA-DRB1 ZNF550 ZNF71 SPAG9 DAG1 CEP85 BDH2 CSNK1D PSMB1 ESYT2 GARIN1A CYBC1 CCZ1B CAD NDUFB2 MC1R TOR3A JAGN1 ZNF623 ARHGAP45 STK11 KIF2C INTS4 CDK10 ZNF548 CHKA H3-3A HES4 BRMS1 F12 ACADVL PPP6R2 SKAP1 SGCB DUSP3 PDCD6 ALKBH5 TTC39B PTGS1 BLMH ASB1 SCLY PHLPP2 ZNF251 PISD ZNF85 DHX58 ZNF329 MPHOSPH10 YBEY BACH2 NAPG POFUT3 HLA-DQB2 LMAN2 GAPT SEPHS2 ICOSLG WDR6 SIRPD INPP1 HELB HRAS QRICH1 PIP5K1A HGSNAT OSBPL5 GPR153 SLC39A10 ZNF746 ZNF611 ZNF283 NEMP2 SPATC1L HOXB2 INSIG1 NIPSNAP2 NUMA1 PBLD BLK PPP6R3 ACY3 MRPL40 UTP4 CTSF SPTBN5 DPEP3 PLK2 CBFA2T3 ZNG1A METTL16 PNPLA7 ANKRD10 BTNL3 LRRC56 MEGF9 RNH1 PLA2G4B SMPD4 SERPINB6 H2AC6 SUMF1 POMGNT1 C11orf68 MTRFR KLK1 LRRC14 VKORC1L1 EMC2 METTL14 SCAMP2 ATAD3A TMEM184B SMPD3 ATG4B NCOA7 ERV3-1 PTGDS HINFP ESYT1 XRCC1 ADGRB1 SP140 DMPK GRB10 ZNF93 CCDC9B ZBTB32 LRMDA HARBI1 ZNF557 RIPK1 TMEM42 RHPN1 NMI RAB5C HS2ST1 TUBGCP6 CAPN5 PSMG3 CHCHD2 CD8B ZNF322 METTL2B GPR146 ZNF577 FBRSL1 FBXO42 ZFP30 LMTK1 LLGL2 MARS2 TUBGCP2 NCAPD3 NQO2 RUNDC1 OSBPL11 TEAD2 FDXACB1 ZNF83 PRKAB2 RPF2 ZBTB37 PRKCQ SLC9A9 PAN2 PARP4 PCBP3 SLC12A9 DIDO1 ZNF816 PDE7A YARS1 TCAIM ZDHHC6 PRKRA RBM6 GCNT2 COL5A3 ATL1 ZNF77 RAB11FIP3 INKA1 CKB TARS3 INTS1 TLR4 GPATCH8 WDR1 RPS6KA2 ZNF211 NDUFA13 ATP7B DHCR24 TCN2 EPS8L1 RGS14 CLNS1A RPS20 ZNF790 DBNDD1 LRRC23 ZNF197 BAHD1 GGA1 C5 TMCO4 TMEM63C PLCB2 SLC9B2 CREB3L4 MAP10 HIVEP3 LARP4B CENPX RNF13 BOLA1 PPM1G RAB14 ARHGEF39 INPP5E JPT2 KCTD11 RITA1 ZNF234 IL27 SERPINF2 WSB1 EPG5 INO80E IRF4 RIT1 RPS12 BEND3 UNC93B1 CYRIA BTN2A2 C12orf43 CD160 WDR24 DNA2 RPS19 PI3 CPTP SPRTN PARP8 GKAP1 HMGXB4 DIP2C PDAP1 NT5DC2 MAPK13 ZNF484 EEFSEC MASTL SLFN12L NOA1 NT5C3A TNFRSF18 KIAA1671 SERGEF ZNF180 ALOX15 BCR FBXL12 ZFYVE19 NCKIPSD DDTL DNASE1L2 LRRC61 SLC9A5 DMAC1 OGFR ARCN1 CELSR3 GNGT2 RMI1 HCN2 SQLE ZNF350 ZBTB6 MAP3K8 HAGHL CETP COMT KLHL17 FRG1 ZNF324B SHPK CCDC85B ELMO2 TSSK6 INSIG2 ALG8 ZNF100 TCFL5 GCAT FMO5 ZNF169 MTERF4 CTU2 GFM1 SLC25A19 ATAD5 TSPOAP1 ZNF222 CDPF1 PRKAR1B TGFB1I1 LAMTOR1 TPRN ZNF26 SDHC HMOX2 NFE2 CARD19 RAB3IL1 TRAPPC2L NBPF1 CNN2 SPSB2 ZNF688 BMP6 RABEPK QPCTL KAT8 RNASEH2A PET100
Column: 13059_2020_2114_MOESM2_ESM.csv--Ensembl_ID
Caption: for an association between all 8644 predictive GIs and genome-wide DNA methylation levels at 4**2**  Additional file 2: Table S2. Significant associations (P < 1.4 x 10-11) between GIs and trans CpGs, without taking LD/pleiotropy among neighboring genes into account

Paper: PMC7453518 (part 2 of 3)
